Gene lists read by software from the paper's tables and supplementary files (Rummagene). Names were converted to human gene symbols, whatever the organism studied; row order is not kept.

Genes (8): C4A, SLC25A5, C2, C3, MAB21L3, CD4, ACKR2, DIO2
Column: Table1.docx-2-Experiment_ID; Table1.docx-7-Exp_ID

Paper: PMC13643431
